Paper: PMC5987188
Gene lists read by software from the paper's tables and supplementary files (Rummagene). Names were converted to human gene symbols, whatever the organism studied; row order is not kept.

Column: fendo-09-00273.nxml--Primers
Caption: POMCNPYAgRPCARTDATDR1DR2DBHTHRPL19 HKGH1A HKGHPRT HKGCYCLOA HKG
Genes (7): CARTPT, DBH, DR1, NPY, POMC, SLC6A3, TH
